Paper: PMC5837460
Source: Rummagene, which extracts columns of genes from supplementary tables. Genes are given as human symbols even where the study used another organism, and not in the table's order.

Column: ehw603_supplementary_tables_s1_s5_s7.xlsx-Table_S1-Gene
Caption: mutation" tag (DM or DM?) with disease descriptions related to HCM were analysed (see **Supplementary material online**)  Click here for additional data file
Genes (51): SRI, FXN, PLN, CACNA1C, MYH6, MYOM1, MYL3, MRPL3, CASQ2, FHL2, TRIM54, TCAP, TNNT2, TRIM63, MYOZ2, MYPN, MYH7, KLF10, TTR, VCL, LDB3, LMNA, PRKAG2, CRYAB, FHL1, COX15, ACTA1, ACTN2, KCNQ1, MYLK2, TNNI3, MYO6, TNNC1, CAV3, GAA, ANKRD1, MYBPC3, CSRP3, SLC25A4, GLA, NEXN, FLNC, MYL2, TRIM55, OBSCN, CALR3, JPH2, TPM1, ACTC1, LAMP2, PDLIM3

Column: ehw603_supplementary_tables_s1_s5_s7.xlsx-Table_S5-Unnamed_1; ehw603.nxml--Gene
Caption: mutation" tag (DM or DM?) with disease descriptions related to HCM were analysed (see **Supplementary material online**)  Click here for additional data file
Genes (31): FHL1, ACTN2, TRIM63, MYOZ2, OBSCN, KLF10, NEXN, FXN, CASQ2, TNNC1, TRIM55, CAV3, CALR3, LMNA, MYOM1, SRI, MYPN, JPH2, LDB3, ANKRD1, TCAP, FHL2, MYLK2, PDLIM3, MYH6, FLNC, CRYAB, VCL, PLN, TRIM54, CSRP3

Column: ehw603_supplementary_tables_s1_s5_s7.xlsx-Table_S7-Gene
Caption: mutation" tag (DM or DM?) with disease descriptions related to HCM were analysed (see **Supplementary material online**)  Click here for additional data file
Genes (25): CSRP3, ACTN2, MYLK2, NEXN, VCL, TCAP, MYH6, JPH2, KLF10, ANKRD1, TRIM54, FXN, MYOZ2, PLN, FHL2, TRIM63, TNNC1, FHL1, PDLIM3, CASQ2, TRIM55, MYPN, CRYAB, LDB3, LMNA

Column: ehw603_supplementary_tables_s2_s3_s4_s6.docx-1-Gene
Caption: variants in cellular, tissue or animal models (Figure 2 and see Supplementary material online, **Table S2**)  Click here for additional data file
Genes (12): KCNQ1, PRKAG2, CACNA1C, ACTA1, MYO6, COX15, SLC25A4, LAMP2, TTR, MRPL3, GLA, GAA

Column: ehw603_supplementary_tables_s2_s3_s4_s6.docx-2-Gene
Caption: variants in cellular, tissue or animal models (Figure 2 and see Supplementary material online, **Table S2**)  Click here for additional data file
Genes (8): ACTC1, MYH7, TNNI3, MYBPC3, TPM1, TNNT2, MYL2, MYL3
